Paper: PMC9813583
Source: Rummagene, which extracts columns of genes from supplementary tables. Genes are given as human symbols even where the study used another organism, and not in the table's order.

Column: mmc1.docx-1-Gene_Names
Caption: Multimedia component 1
Genes (15): ACTB, FSHR, SLC3A2, GDNF, SLC7A11, AR, CYP19A1, GATA1, FTH1, LPCAT3, KITLG, CSF1, PTGS2, SOX9, GPX4
